Gene lists read by software from the paper's tables and supplementary files (Rummagene). Names were converted to human gene symbols, whatever the organism studied; row order is not kept.

Genes (10): RBM46 DND1 PIWIL1 SMC1B GAPDH DDX4 HORMAD1 RNF17 ID1 DAZL
Column: Table1.XLSX-Sheet1-Unnamed_1
Caption: Click here for additional data file

Genes (8): DND1 HORMAD1 DDX4 SMC1B PIWIL1 RBM46 RNF17 DAZL
Column: Table5.XLSX-Sheet1-Unnamed_1
Caption: Click here for additional data file

Genes (1114): NBAS SCD5 TFAP2A PAPOLA MT4 GSN LIN7C PLOD1 ABLIM1 EIF4E CDKN1B CPD EXOC6 ARHGAP24 L3MBTL3 MBNL2 TEX9 HSPA8 ASAP1 DYRK1A ANKRD17 HPS3 AK9 ATP2A2 ASPNAT FOXJ2 RABEP1 KCNT2 SLC35A5 LSM14B NOP56 ANKRD6 HDGFL3 TFRC ORAI2 MAP2 NEK9 RNF169 OSBPL9 LMBRD1 TMEM41B TPX2 SERINC3 BRD3 KCNH7 CKAP2 CD81 CDC42BPA RPA1 OGFOD3 TEX264 TSPAN14 MAPK1IP1L NEK3 IKBIP PCNT SART3 LSM14A JAK2 BTRC SDC4 ESRRG KIFAP3 EFNB2 JMJD1C CPEB3 NKTR MRPL24 CTTN SLK RUBCNL CNOT11 BPTF CPSF3 KCNMA1 SPRED1 EHD4 MYO5C TPT1 GLO1 CAPRIN1 LRIG3 LUZP2 SMC2 LDAF1 CREBBP ST14 KIAA1671 CLVS2 MORC3 GRB10 PFN2 ASAH1 APMAP TMEM35A NSMCE4A CHL1 ZC3H13 CD109 SWI5 DNAJC13 RBM43 ZBTB38 AP3D1 AKAP9 XRCC2 ETAA1 HDAC5 HP1BP3 CCSER2 MAP7 TRIP11 BZW1 KCMF1 KDM5A ZNF217 TSPAN4 NECTIN3 ATXN1 ARL15 MSL1 TMSB4X EIF4G3 SYNPR AGA WDR83OS ALG13 SOX3 CUL2 HDIP1 AGPAT5 ARMH4 EXOSC3 PDXDC1 CEP290 AK7 KDM5B SNX18 CHD7 CD151 TMEM184B HMGB1 DKK3 STC2 CFLAR TMEM131L FUNDC2 BRD8 FOS CLXN ARL6IP5 ILF2 CDK2AP1 CPNE2 NRCAM PRRC2C PARP9 FAR2 LAMB2 MARCHF8 C1QL2 RYR2 PHF14 MFSD11 TOM1 UBE2K TM7SF3 ARHGAP5 SUGP2 CEP162 SPTAN1 GATA2 TIMM10 FGFR2 KDSR AMN SNX4 DDX25 SLC19A1 ALKBH3 PGM2 DMD ANP32E TMEM123 SLC28A3 TMEM164 ZFYVE9 PLS3 JUN NUDT5 ATP10D SCRN1 UPF2 ICA1 ARAP2 PIGG LPP BAIAP2 FAM184B CBX6 ANKRD12 DTX3L PTK2 GOLM2 CSRNP3 EXOC1L PPP2R2C ACER3 SPOPL PHF21A STXBP6 EIF5B RANBP9 DNAAF11 KPNA1 TXLNG CGNL1 PDS5A NUFIP2 FKBP9 PPP2R5A SPPL2A CRMP1 TRAPPC13 CD164 STAT1 ADPRH CLSPN GNAI2 ALG5 SLC39A6 CLASP2 MRTFA USP47 COMTD1 GPBP1 FBXW11 DYNC1H1 EEF1B2 RPRD1B SESN3 MFSD8 CDK5RAP2 FAM110B SIRT5 TET1 LMO7 VPS36 PLXNB2 SLC44A3 TBC1D7 ARFGAP3 HOOK3 RUNX1 EIF3M PLCE1 SGF29 KDF1 POLR1B SMU1 UHMK1 TNRC6A TBC1D1 NNT PLBD2 MDH2 PHF3 ITPK1 SEPTIN8 SWAP70 GSK3B MYO6 MAGT1 ATXN7 MTUS1 CTBP1 UBR5 RBBP6 ARHGAP29 NR3C2 TULP4 TMEM245 SAP30 ATP9B PFKFB4 ZNF512B SUPT3H SECISBP2L ELF1 ANXA11 NCKAP5 VSTM5 TCAIM KDM7A HELZ EPCAM TUSC3 BAZ2B KDM2A JADE2 DMGDH ZBTB24 WAC GSDME NUB1 EGFLAM CCDC186 LGR4 FUCA2 DOK7 ZNF516 LIMS2 RASEF MTMR6 UGT8 GGH CEP170B GOLGA3 EN1 VPS37B STK38L ACSS2 FAM8A1 TBC1D14 CLIP1 PSMA3 CC2D2A RSPH6A BLNK RSL24D1 SEMA4D UBE3C SHISA5 ERC2 SLC39A8 VGLL4 PRUNE1 TRIM24 KIF21A RSBN1L RNF146 NLN PHRF1 TOP2B NUBPL CADM1 MRAS BCOR NENF TMEM87A NHSL1 GPR180 LONRF3 ZHX2 MSN MET TMEM37 MGST1 TRIB2 PPA1 TES G6PC3 TPR PTPRG VAV2 CAPRIN2 HACD2 CCNC KTN1 PTPDC1 RCBTB2 KLHL36 TOP1 NBL1 TOM1L1 CCDC149 PXDN CUL4B CLTCL1 HBP1 ATXN7L1 PTBP3 CYBRD1 TOPAZ1 FAM241A CASP8AP2 PDCD4 ECPAS RUFY2 APPL1 FRYL KCTD15 CNNM2 LRWD1 FANCI RPL3 RBBP8 ZMYND8 MAK PRR7 WEE1 AAMDC TBL1XR1 PTPN4 UPF1 SPATS2L RPS26 SH3KBP1 TIMM21 SPRED2 XRCC5 DIXDC1 ADAD1 CSE1L RNF4 PTRH2 GTF2A1L IFT57 NEMP2 INPP5A RNF44 CCDC66 OPTN CCN1 NPAT LYN ARVCF ATP2B1 SCYL2 NDRG1 RTN4 TRANK1 FDFT1 ATP6V1D DEPDC7 ARHGAP12 RPL14 MLEC CDH12 GSKIP EPB41L3 NAA16 EIF3A ZFYVE26 FAXC COX10 SMG5 FHOD3 CYFIP1 SSR3 RNF216 RRAGC RTCA LYPLA1 STIM2 NET1 ZCCHC2 CLUH CCDC117 EDA SEC61A1 DYNC2H1 ITSN2 MPZL2 RPN1 TMEM248 DNAJC8 B4GALNT3 MTPN TUBA1B TSPAN13 SKIL BCLAF1 OXR1 NCBP3 CCDC88A MGAT4B VAMP4 REPS2 ARFGAP1 CDH2 MAP6 TRAPPC8 SERPINI1 NR2F2 FTH1 PPP3CA LAMP1 GPM6B RBM46 TBC1D5 SQSTM1 TRAM2 CERT1 EGR1 DPYSL3 LPIN2 SNCA RNF170 DSP PSIP1 SIGMAR1 XYLT1 GLUL AFDN DIPK2A FYN RNF17 UNC119 ERLEC1 B4GALT2 CXCR4 CNTRL PRDM14 CSRP2 RAB11FIP4 TEAD4 SETX KDM3B PPT1 SH3PXD2A MDFIC HERC1 TFAP2C ZBTB44 RABGAP1L GOLGA4 HECTD1 TMEM106B CCNK DNAJB9 KIFBP MFAP4 ZMIZ1 CDKN2AIP SCG5 STRADA HORMAD1 CCPG1 C6orf62 MARCKSL1 STRN SERTAD2 PSME3 IL17RD NSD1 MSANTD3 FAM20B ZDHHC13 DUSP23 PTGFRN SAMD4A CEP85L DNAAF4 GNAS CENPM ARMC1 CRYBG1 RNF20 RDX ANO5 YIPF5 PLCXD3 PRICKLE2 DDRGK1 PTPRF DTX2 ADAM23 ATRN PRDM1 GLCCI1 MED23 PTN PSMD3 ZEB1 ABCC5 KMT2E FRMD4B SYT14 CDK17 KIAA2013 ADGRG2 OST4 PTPN21 TAF1B TM2D3 BNC1 MAP7D3 RAD21 MYO5A NDC80 TNFAIP8 PPIA CDK1 PTPRN2 NCEH1 BRSK2 MTSS1 PHKA2 DTD2 TTPAL FMN1 WWP1 ABRAXAS1 MAPK6 UHRF1 NCOR2 TTC39A NTAN1 CNOT4 CHIC2 GNA11 CDH4 SLC66A2 RASSF3 CHRNA9 CACNB2 APLP2 INPP4A ABL2 ORMDL1 NAA50 COIL NFIA ACSL1 DISC1 SMARCA1 NPNT DLG5 NDRG3 USP8 OTUD4 MAPK8IP3 DMXL2 PRDX1 WDR48 BMP15 TAX1BP1 TPM4 RET STON2 ST13 RAB3GAP1 TMEM209 ETFA CCDC28A CCNG1 LRRFIP1 ZNF521 PHC1 ANO3 PPIL3 SATB1 LMTK2 PARP12 BASP1 HIPK3 WIPI2 NAV2 PFKP CTDSPL FYCO1 SLC38A1 SBNO1 ADGRL2 MARCKS LIN28B PTPN12 TMCC3 PIK3IP1 ELOVL6 CNIH4 GNG4 TIAM2 TACC2 LPIN1 CNR1 SVIL PACS2 RNF13 GIGYF2 DDIT4 SMC5 COL4A2 FN1 FEM1A CALCB WASF1 PHIP SRPK2 SELENOS NEXMIF CMTM3 MLLT3 NAGA MGLL SEC16A UBXN2B PAK1 FHIP2A HK1 LRRCC1 RPL6 ATG2B NIPBL FOSL2 FBLN2 TNKS DNAJC1 TMED10 SEL1L PIAS2 SLC38A7 COL1A2 DNAJC10 DST RERE PLBD1 MCFD2 ZC3H14 ATP6V0C TMEM175 ATP1B3 SEC61A2 PLEKHA5 SIPA1L1 CCDC88C MAN1A2 STT3B HSF2BP FRRS1 GOLM1 COBLL1 ADAM10 CPE ABTB3 MEP1B PLA2G15 SREBF2 YWHAZ ARFGEF2 GAA CTHRC1 PHF10 MYSM1 ANO10 CYB5R2 PGAP3 SRP19 ABL1 TDRD12 SMC1B MAP1A EPS8 FBP1 TM9SF3 CEP78 TANC2 KIF4A SORBS1 CDCP1 ZDHHC2 CELF1 SAXO6 TPM2 MAPK9 USP16 ATP6V1B2 SPHK1 ABCC1 PCGF5 GNPTAB CD9 UTRN PTGR2 DLGAP5 ABCC4 LANCL2 SEMA6D ESYT3 PHTF2 LRBA UBA5 OTUD7A CYB5A KIAA0319L TAGLN2 ADGB FGFR3 CAMSAP1 SNX8 CREBRF VRK2 NRDE2 SERPINE2 HERC2 COL14A1 GNG10 CENPF CDC50A EXOC3 TAF3 LMAN1 FGD6 IL6ST UGGT1 WDHD1 UBB CASP7 OSGEPL1 BBX HORMAD2 MTREX NSD2 TDRD6 LRPAP1 MKRN2OS CEP89 TPP2 FIG4 KAT14 LRP4 HSPH1 HVCN1 SLC9A1 SERAC1 SNX3 BCAP29 POLE4 PAPSS1 TMEM131 CASTOR2 STIM1 ZNF622 CIDEA GFRA1 XPO1 TM6SF1 MAP1B CANX SYTL2 INO80D KIF1B YIPF1 SLC25A12 DNAAF10 PRPF8 GTF2B BCAR3 TAF5L USH2A SLC44A1 XPC PLPP1 STK17A NSG1 GRIP1 PRR5 PPM1F LRCH2 RCBTB1 GALNT16 FHL3 AGTRAP ZNF292 ARID2 PACC1 LBR H2AZ1 IDUA BCL2L13 KIT UNC5C MED4 PIGF SAMD8 ANK2 CFAP58 MTMR3 CASK DNAAF1 SELENOK DAAM2 GHR SLC12A4 YPEL5 BOLL AHI1 SCCPDH CDC42BPB STXBP1 EP300 GABARAPL1 AKT1 MEX3B SCD PRRG4 SMC3 PRKN TOMM20 ROBO1 CREB3L2 KPNB1 ENAH GLDN CDCA3 CLMN TOX2 RPLP0 SIAH1 KIAA0232 PLXNA4 SENP6 SNX16 INTS13 CNIH3 DDOST PARD3B NR1D2 CCDC39 PDS5B LPL SLC35G1 PRPF40A TARS3 GDA OSBPL1A MCC PDLIM4 TOP2A RBL2 UNC13C SACM1L ARL5B KIF20A CSPP1 TNRC6B TMEM38B RSF1 GRAMD1C DAB1 FBRSL1 PTPRA H3-3B RPLP2 HSPA2 EMB CARHSP1 LNPEP PLAGL1 TMED2 KCNT1 WNK1 KBTBD2 BRF1 ASPM PIGT LONP2 JAG2 BMP7 AREL1 N4BP1 DHCR7 MLLT1 CNMD RNF14 SFT2D2 GRN FBXO15 ELOVL4 ARFGEF1 KIF15 LAPTM4B PCMTD1 EHD3 SEC63 CENPU NCAM1 BFAR PTS MLLT10 RECQL5 IGF2R DPYSL2 PLK1 PMS1 DAB2 SEC62 WASHC4 RNF38 ST8SIA6 AKT3 TRIM32 USP12 AP1S3 NR0B1 SYNJ2 STAU1 DNAJC21 GINM1 TBC1D15 ARPC3 ARID4B RCN2 RPL13A GYG1 ENPP4 AMMECR1 TLR3 KIF20B DMRT1 C8orf88 STAM B3GLCT RPL21 REL BAZ1A EEA1 MOB2 LITAF CYP51A1 DGKH SASH1 BAIAP2L1 AGRN RNF19A ANK3 ALKBH5 USP36 FUBP3 ZBTB46 REV1 MCUB MCAM KIF16B RAB3B RAB3GAP2 SPAG1 RPS9 SCAF11 CAMSAP2 PNRC2 C19orf44 KNDC1 CHFR CALR NAB1 CHD9 LMBR1 DCP2 HLF APC ARMC9 ZNF236 P4HA2 DNAJC3 FHIP1A SYAP1 ZFC3H1 DYM RORA ZBTB20 BAG2 HIF1A CYP17A1 CNTNAP2 SERINC1 TMEM14A PATJ PLEKHA1 FEZ2 NAA15 HACE1 TIPARP RGS6 ATP8A2 MCF2L GLG1 MECOM CA5B ALG12 KLHL11 VAV3 PLAC8 RLF SPEN URI1 LPGAT1 CLASP1 DNAJB12 EFNB1 IRF1 DCBLD1 MDM2 CHAC2 HACL1 BRWD1 SALL1 ADAM17 MAST4 TDRD9 NFRKB ITM2A TTC3 WASF3 NR3C1 TRERF1 SASS6 LDHA JARID2 ARFGEF3 MAN2A2 ABCA1 SNX9
Column: Table3.XLSX-sigDEG-Unnamed_1; Table3.XLSX-sigDEG-Unnamed_10
Caption: Click here for additional data file

Paper: PMC8695979
